Paper: PMC5053676
Gene lists read by software from the paper's tables and supplementary files (Rummagene). Names were converted to human gene symbols, whatever the organism studied; row order is not kept.

Column: oncotarget-07-27627.nxml--Gene
Caption: RNA was measured by NanoDrop ND-1000 Spectrophotometer (Thermo Fisher, USA). The ratios of absorption (**2**)  Nucleotide sequences of specific primersTBPHMGCRSREBP1SREBP2CYP27A1LDLRApoA1ApoBLXRαPCNATLR2TLR3TLR4TLR5TLR7IL-1βIL-8IFN-γiNOS
Genes (12): CYP27A1, HMGCR, LDLR, PCNA, SREBF1, SREBF2, TBP, TLR2, TLR3, TLR4, TLR5, TLR7
